Paper: PMC11426502
Gene lists read by software from the paper's tables and supplementary files (Rummagene). Names were converted to human gene symbols, whatever the organism studied; row order is not kept.

Column: pone.0310947.s004.docx-0-Antibody
Genes (5): BCL2, GAPDH, HSPA9, MFN2, OPA1
